Paper: PMC3467237
Source: Rummagene, which extracts columns of genes from supplementary tables. Genes are given as human symbols even where the study used another organism, and not in the table's order.

Column: pone.0047302.s006.doc-0-Protein
Caption: codons were determined based on alignments with the corresponding genes of other Megaloptera species (**Table S6**)  Base composition and strand bias in PCGs of Neochauliodes punctatolosus. (DOC)  Click here for additional data file
Genes (12): MT-ND4, MT-ND6, MT-ND3, MT-CO3, MT-CO2, MT-ND5, MT-CO1, MT-ATP8, MT-ND2, MT-ATP6, MT-ND1, MT-ND4L
